Paper: PMC12766238
Gene lists read by software from the paper's tables and supplementary files (Rummagene). Names were converted to human gene symbols, whatever the organism studied; row order is not kept.

Column: mmc1.pdf-20-ICD-10
Genes (9): KRT25 KRT27 KRT36 KRT74 KRT80 KRT81 KRT82 KRT83 KRT86
